Gene lists read by software from the paper's tables and supplementary files (Rummagene). Names were converted to human gene symbols, whatever the organism studied; row order is not kept.

Genes (18): ERCC1, CLU, CR1, CD33, APOE, APOC1, ZNF112, TOMM40, KLC3, VKORC1, NECTIN2, PVR, TRAPPC6A, APOC2, CEACAM19, ZNF296, APOC4, NYAP1
Column: 13073_2021_959_MOESM4_ESM.xlsx-Sheet1-Unnamed_1
Caption: used the stringent Bonferroni correction threshold to determine the significantly associated genes. Of the 1**4**  Additional file 4: Table S4. Eighteen expression-trait associations for genes identified in the present and previous TWAS

Genes (255): ZNF296, NPIPB12, CD6, PRPF19, ZGRF1, PPP1R37, LRCH4, CSNK2B, C4A, SLX1B, YPEL3, CD2BP2, PPOX, KLC3, GPANK1, WHR1, TMEM219, EHMT2, INCA1, APOM, ADAMTS4, KCNJ9, HLA-DRB5, PVR, PILRB, ZSCAN21, IGSF8, DDX42, GJC3, TMEM258, SLAMF7, ADGRF4, PLXNA2, LY6G5C, PBX2, CCNB2, SPACDR, CCDC86, TMEM225B, CASQ1, NELFE, AGER, TRAPPC14, CD46, RNF40, CORO1A, CYP3A5, SLC15A3, NECTIN2, MIS12, GAL3ST4, HLA-DRA, BAG6, LY6G6C, CLU, FKBPL, PCP4L1, RPAIN, NDUFS2, AP4M1, FADS1, APOC2, CNPY4, NHLH1, TMEM132A, RAB3IL1, MVP, HLA-DRB1, PPP4C, KCNH6, SETD1A, FCER1G, CD5, INCENP, PRSS36, MINK1, PILRA, CD55, ZNF180, SAXO4, MCM7, PRSS53, PSMC5, ERCC2, NPIPB11, ZCWPW1, SCIMP, COPS6, CR1, STX4, SCGB1D2, ARHGAP30, SAP25, APOC4, ASRGL1, SDHC, MPZ, TRIM72, TSC22D4, PEX19, COPA, STMN4, CEACAM19, PEA15, ZNF233, SKIC2, PTCHD4, ZNF768, DDAH2, APOC1, USP6, PYDC1, PVRIG, ZNF594, TMEM216, ZNF232, F11R, ZNF646, LIPC, BTNL2, RABEP1, TIFA, CHRNE, ATF6B, OPA3, FAM111A, C2, CD84, CFAP119, POLR1G, MAPKAPK2, AP1AR, SEZ6L2, HLA-DQB1, TOMM40, TLCD3B, NOTCH4, CD2AP, ATF6, FCRLB, FEN1, AGPAT1, CD244, NEU1, STX3, LARP7, NLRP1, TSTD1, EPHX2, RELB, PPT2, FAM81A, SRCAP, SULT1A4, INO80E, ALPK1, HLA-DQA1, MINDY2, DAGLA, RNF5, ITGAX, NOS1AP, ENO3, BOLA2, ZKSCAN1, LY6G5B, RNF167, DTX4, CTF1, ABHD16A, C1orf226, BEST1, MAPK3, ENPEP, FUS, STAG3, APOE, GDPD3, STRADA, CYP21A2, SPAG7, ATP5MF, DYRK3, VKORC1, PPM1N, ADAM10, CCDC25, BCL7C, ACE, OR2AE1, VANGL2, ATP1A4, ZNF112, EIF2D, PRR14, GNA13, HSD3B7, ERCC1, FAM241A, TAF6, NPIPB13, FCRLA, CR2, FTSJ3, MEPCE, NCSTN, PFDN2, ZNF668, GPC2, TBX6, MBLAC1, LRRC37A3, ZNF285, ZNF771, SEPTIN1, PLD2, CFB, MS4A8, LAMTOR4, AZGP1, MS4A7, KLHDC9, MS4A14, MAP3K3, TRIM35, KAT8, MPEG1, C17orf114, CPSF4, ZKSCAN5, FADS2, TOMM40L, C4B, TRAPPC6A, WSCD1, DOC2A, C17orf107, QPRT, VPS37C, B4GALT3, BLOC1S3, KCNJ10, ELP3, DXO, TRIM4, MPIG6B, CEACAM16, NIT1, CPSF7, GEMIN7, PRSS8, USF1, ASPHD1, NYAP1, PIGM
Column: 13073_2021_959_MOESM5_ESM.xlsx-Sheet1-Unnamed_1
Caption: These include 3**5**  Additional file 5: Table S5. FOCUS fine mapping analysis results of AD TWAS identified genes across ten train tissues

Genes (253): AZGP1, CD46, HLA-DRA, ITGAX, AGPAT1, CORO1A, RNF40, FKBPL, MS4A8, ATF6B, TMEM132A, ZNF646, LIPC, NHLH1, TRAPPC6A, MIS12, TBX6, CFB, GNA13, INCENP, TMEM258, DYRK3, SPAG7, MCM7, ZNF112, CD5, FCRLA, FCRLB, DTX4, TMEM216, BLOC1S3, CCDC86, CPSF4, KAT8, TRIM4, CYP21A2, ATP1A4, MPZ, ZNF285, ZNF668, COPS6, RNF5, ZCWPW1, PRPF19, F11R, NIT1, TOMM40, COPA, HLA-DQA1, USP6, CASQ1, CD84, RABEP1, ZNF768, LY6G6C, TLCD3B, LAMTOR4, ZKSCAN1, TAF6, C17orf107, NPIPB13, CD55, SDHC, ENO3, WHR1, WSCD1, CD2AP, SETD1A, CTF1, BAG6, ZGRF1, USF1, GPC2, QPRT, CEACAM19, FUS, PRSS36, EIF2D, VKORC1, INCA1, TSTD1, ZKSCAN5, MPEG1, ENPEP, MAPK3, ATP5MF, MINDY2, CR2, DAGLA, TRAPPC14, PPT2, ELP3, CSNK2B, C4A, MAP3K3, APOM, YPEL3, NLRP1, FADS2, PTCHD4, SCGB1D2, MVP, NELFE, GDPD3, NOS1AP, PEA15, SEPTIN1, ERCC2, POLR1G, TOMM40L, PVRIG, CCNB2, MS4A14, ZNF233, NPIPB11, NYAP1, FEN1, CD244, MEPCE, DOC2A, NDUFS2, APOC4, RPAIN, SLX1B, ZNF594, NCSTN, OR2AE1, CEACAM16, GPANK1, ZNF771, ADAMTS4, BCL7C, STMN4, PPOX, ZNF296, B4GALT3, PRSS53, RAB3IL1, AGER, MINK1, MPIG6B, CD6, HLA-DQB1, ACE, PIGM, FAM111A, LRRC37A3, OPA3, PRSS8, PFDN2, NECTIN2, AP4M1, SAP25, CNPY4, CHRNE, CYP3A5, MS4A7, PILRB, PEX19, ABHD16A, PILRA, ADGRF4, ZSCAN21, SRCAP, BEST1, CLU, STX4, CR1, TRIM72, LY6G5B, FAM81A, STX3, PSMC5, EHMT2, KLC3, NEU1, MBLAC1, SKIC2, SLC15A3, TMEM225B, SAXO4, CCDC25, KCNJ10, KLHDC9, SCIMP, KCNH6, APOC2, PPP1R37, PCP4L1, PBX2, EPHX2, PVR, RNF167, RELB, FADS1, SLAMF7, C4B, C1orf226, BOLA2, ZNF232, IGSF8, APOC1, CD2BP2, PLXNA2, DDX42, TRIM35, SULT1A4, PPP4C, AP1AR, ERCC1, CPSF7, GEMIN7, APOE, ATF6, PRR14, VPS37C, HLA-DRB1, ZNF180, C2, GJC3, DXO, LRCH4, INO80E, NOTCH4, PLD2, MAPKAPK2, VANGL2, ALPK1, ASPHD1, SEZ6L2, ARHGAP30, STAG3, ASRGL1, CFAP119, HLA-DRB5, SPACDR, HSD3B7, FTSJ3, FAM241A, TSC22D4, BTNL2, LY6G5C, FCER1G, LARP7, GAL3ST4, PPM1N, STRADA, PYDC1, DDAH2, TMEM219, ADAM10, KCNJ9, TIFA
Column: 13073_2021_959_MOESM5_ESM.xlsx-Sheet1-Unnamed_2
Caption: These include 3**5**  Additional file 5: Table S5. FOCUS fine mapping analysis results of AD TWAS identified genes across ten train tissues

Genes (20): ZNF668, NDUFS2, PRSS36, INPP5D, MS4A2, CLU, CEACAM19, MS4A4E, KAT8, FCER1G, APOC4, FAM241A, SETD1A, VKORC1, PVR, CTSH, NIT1, TRAPPC6A, SLC24A4, PRSS53
Column: 13073_2021_959_MOESM7_ESM.xlsx-Sheet1-Unnamed_1
Caption: focusing on the spleen tissue, 26 significant associations at Bonferroni corrected threshold P < 5.**7**  Additional file 7: Table S7. Canonical pathway of identified genes by TWAS

Genes (27): STAG3, GPC2, OPA3, AP4M1, ZNF668, GEMIN7, NDUFS2, CD2AP, PRSS36, FAM241A, ACE, PVRIG, LAMTOR4, NIT1, B4GALT3, CFAP119, MINDY2, CNPY4, BTNL2, GJC3, AZGP1, KAT8, FCER1G, PRSS53, SAPCD1, FAM111A, SCIMP
Column: 13073_2021_Article_959.nxml--Gene_name; 13073_2021_959_MOESM3_ESM.xlsx-Sheet1-Unnamed_1
Caption: showed concordant association directions across all the tested tissues, positively (17 genes) or negatively (**2**)  Fine-mapping results based on TWAS-identified genes for AD riskNDUFS2FCER1GCR1BTNL2AC004522.3GPC2PVRIGNYAP1CLUKAT8AC012146.1ACEAC243964.3CEACAM19NECTIN2TOMM40APOEAPOC4APOC2ZNF296KLC3

Genes (18): KLC3, CEACAM19, TOMM40, PVRIG, BTNL2, APOC4, FCER1G, KAT8, NECTIN2, CLU, ACE, NYAP1, APOE, GPC2, APOC2, ZNF296, NDUFS2, CR1
Column: 13073_2021_Article_959.nxml--Unnamed_1

Genes (45): APOE, SAPCD1, ERCC1, CEACAM19, ZNF296, KAT8, NYAP1, ZNF668, MINDY2, APOC1, TRAPPC6A, ACE, GPC2, APOC2, VKORC1, PVR, ZNF112, NIT1, CNPY4, APOC4, SCIMP, STAG3, BTNL2, CR1, FCER1G, CD33, PRSS53, GEMIN7, NDUFS2, B4GALT3, AZGP1, KLC3, AP4M1, CFAP119, FAM111A, FAM241A, LAMTOR4, PRSS36, CD2AP, GJC3, NECTIN2, CLU, OPA3, TOMM40, PVRIG
Column: 13073_2021_959_MOESM11_ESM.xlsx-Sheet1-Unnamed_1; 13073_2021_959_MOESM6_ESM.xlsx-Sheet1-Unnamed_1; 13073_2021_959_MOESM6_ESM.xlsx-Sheet1-Unnamed_2
Caption: [39] and GWAS of AD-by-proxy outcome [48]. In these two separate analyses (Additional file **11**)  Additional file 11: Table S11. Comparison of results of main analyses (outcome of both clinically diagnosed AD and AD-by-proxy) with analyses of clinically diagnosed AD outcome and AD-by-proxy outcome

Paper: PMC8408990
